Paper: PMC8809252 (part 1 of 4)
Gene lists read by software from the paper's tables and supplementary files (Rummagene). Names were converted to human gene symbols, whatever the organism studied; row order is not kept.

Column: mmc2.xlsx-Human_cDC1_DEGs-Unnamed_0
Caption: colors correspond to cell type/markers. Images are representative of 2–4 mice. See also Figure **S2**  Table S2. Differentially expressed genes (DEGs) and proteins (DEPs) per cell type in mouse and human myeloid cell atlases, related to Figures 2, 4, 5, S3, S6, and S8
Genes (90): STMN1, MAP2K6, CAMK2D, BCL2L11, DUSP2, CD74, WDFY4, COXFA4L3, EGLN3, NIBAN1, XCR1, HLA-DQB1, FLT3, RGS1, AIM2, ARHGAP5, PPA1, NFATC2, HLA-DRA, NRARP, NOPCHAP1, CLNK, BASP1, HLA-DRB1, APOL1, CST3, PTMS, NDRG2, ANPEP, RUBCNL, CD59, RAB11FIP1, LGMN, ACTN1, RGCC, LMNA, S100B, PTPRCAP, BATF3, DUSP4, SERPINF1, CD38, CCND1, DST, TPD52, NET1, DHRS3, FUCA1, TUBA1C, ID2, PTPN7, PTPN22, HLA-DPB1, QPRT, TACSTD2, C1orf54, CLEC9A, SLC38A1, SNX3, B3GNT7, CPNE3, ADAM28, NAV1, SLAMF7, IL18R1, PKIB, HLA-DQA1, NCOA7, TCTN3, CSF2RA, DNASE1L3, OSBPL9, IDO1, VMO1, CADM1, CPVL, CST7, IRF8, HLA-DPA1, CD40, PDLIM7, STK17A, PDE4DIP, SPATS2L, GPR171, MARCKSL1, GPR157, CLIC2, P2RY14, LGALS2

Column: mmc2.xlsx-Human_cDC2_DEGs-Unnamed_0
Genes (57): PPA1, ADAM8, ACAP1, CD1C, ENHO, CLEC10A, HLA-DRA, HLA-DPA1, SLC38A1, NDRG2, FLT3, ARHGAP5, CD1E, PMAIP1, HLA-DQA1, ALCAM, HLA-DRB1, PPP1R14A, USP53, STMN1, ATP1B1, PLD4, SERPINF1, SPATS2L, FPR3, CST7, CD72, AREG, IL1R2, RGS1, AKR1C3, AXL, LMNA, FCGR2B, PKIB, ADAM28, CD74, CSF2RA, AFF3, HLA-DPB1, ALOX5AP, NET1, GPR183, GSN, RGCC, GAS6, FCER1A, NOPCHAP1, PTMS, P2RY14, HLA-DQB1, ARL4C, VSIG4, FILIP1L, CLIC2, CACNA2D3, CAVIN2

Column: mmc2.xlsx-Human_Mig_cDC_DEGs-Unnamed_0
Genes (105): RAB9A, POGLUT1, IL32, FLT3, APOC1, HLA-DQB1, BHLHE40, IRF4, HLA-DQB2, IDO1, CYB5A, RAMP1, CCL22, GPR137B, ST3GAL6, NMRK1, TRAF1, NECTIN2, BIRC3, SLAMF7, CCL5, SDC2, RELB, PIM3, GSN, CCL19, ARHGAP10, CCL17, MARCKSL1, CD72, NOPCHAP1, GPR157, CD1E, PTGIR, TNFRSF4, SOCS1, CERS6, GADD45A, CLEC10A, FILIP1L, SLC38A1, CD40, CD1B, MARCKS, FSCN1, PALLD, SESN1, ANTXR2, TUBA1C, ATP1B1, FABP5, PPA1, MGLL, ALCAM, PSD3, NAV1, CD74, NRP2, CSF2RA, IL7R, PLEK, SLC7A11, ADAM8, GBP1, CCR7, EPSTI1, CST7, CD1C, CLIC2, NIBAN1, LAD1, DUSP4, SPIB, TBC1D4, PTMS, COXFA4L3, ATF5, SERPINF1, ETV3, BASP1, ID2, EBI3, HLA-DPA1, GPR183, RGS1, HLA-DQA1, LAMP3, PMAIP1, DNASE1L3, NFKB1, MAFF, IL4I1, CD83, NR4A3, TRAF5, UGCG, NET1, TXN, CXCL9, DUSP5, LMNA, HLA-DRA, P2RY8, HLA-DPB1, HILPDA

Column: mmc2.xlsx-Human_Monocyte_DEGs-Unnamed_0
Genes (35): EREG, MEGF9, ITGAM, TMEM176A, ASGR1, BST1, LGALS2, TREM1, VCAN, SLC2A3, CLEC4E, AQP9, APOBEC3A, EGR1, FCN1, G0S2, LYZ, MGST1, SLC11A1, CD300E, S100A8, RAB27A, CXCL2, THBS1, S100A12, AREG, FCAR, CAPG, S100A9, CCDC69, CSF3R, CD36, SELL, SOCS3, CDA

Column: mmc2.xlsx-Human_Pat_Monocyte_DEGs-Unnamed_0
Genes (42): SLC44A2, KLF2, LST1, LILRA5, IFITM3, CKB, TESC, SNX18, CD79B, TPPP3, LYPD2, SIGLEC10, STXBP2, RHOC, TCF7L2, CNIH4, SYTL1, PAG1, LILRA3, PPM1N, TBC1D10C, LTB, FAM110A, SLC2A6, CDKN1C, RRAS, OAS1, LILRB2, FCGR3A, ITGAL, MYO1G, PHF19, GCH1, SIDT2, IFITM2, SPN, HES4, S1PR4, VMO1, FPR2, MTSS1, PTP4A3

Column: mmc2.xlsx-Human_Imm_LAM_DEGs-Unnamed_0
Genes (50): B3GNT5, FABP5, GPR183, CAPG, CD59, IL7R, PDE4DIP, MMP19, RGS1, GSN, GPNMB, SPP1, FPR3, TSC22D1, MT1G, RAB13, PHLDA1, FN1, EMP1, APOC1, CST6, APOE, CLEC5A, RNASE1, ACP5, PTMS, FBP1, LHFPL2, LGMN, LMNA, SDC2, OLR1, GPX3, COXFA4L3, TREM2, DAB2, RGCC, SLC16A10, MITF, LGALS3, SLC39A8, PLTP, SDS, ALCAM, ANKRD28, AVPI1, MT1X, PLA2G7, CD9, MARCO

Column: mmc2.xlsx-Human_Mat_LAM_DEGs-Unnamed_0
Genes (78): CTSL, PKIB, MSR1, FABP5, OTOA, PDK4, MERTK, LGMN, ID3, RNASE1, STMN1, AXL, APOC1, RGS1, SELENOP, ARL4C, AVPI1, RGCC, CLIC2, ACP5, CD72, C1QC, FPR3, FOLR2, MGLL, CD9, SDS, A2M, ABCC5, GPR34, LTC4S, ABCA1, C1QB, TREM2, ANKH, CPM, CD59, GPNMB, DAB2, LIPA, KCNMA1, PLA2G7, CD81, LMNA, COXFA4L3, SLCO2B1, SDC2, MAF, GATM, FCGBP, MITF, VSIG4, GSN, PLTP, MMP19, GPR183, ATP1B1, HLA-DQA1, PHLDA1, EPB41L2, FCGR2B, APOE, CD1C, CLEC10A, GAS6, MS4A4A, FILIP1L, SLC40A1, MGAT4A, ALCAM, ALB, CD84, RGL1, EBI3, VMO1, PTMS, C1orf54, C1QA

Column: mmc2.xlsx-Human_Mac1_DEGs-Unnamed_0
Genes (70): ATP1B1, ALOX5AP, CLEC10A, CCL3L1, APOE, STMN1, PTMS, RCAN1, C1QC, LTC4S, F13A1, LGALS3BP, HLA-DPB1, CCL3, ALB, RGS1, HLA-DRB1, EPB41L2, CPM, CD1C, HLA-DQB1, GPR183, PDK4, PKIB, PAPOLG, FCGR2B, SELENOP, MAF, USP53, MRC1, GPR34, FCGBP, NDRG2, HLA-DPA1, LPAR6, IGSF21, C1QB, SERPING1, CD9, APOC1, CLEC9A, PLD4, SDS, FILIP1L, GATM, FCER1A, CLIC2, VMO1, CD72, C1QA, PLTP, HLA-DQA1, EBI3, SERPINF1, PHLDA1, PRDM1, MSR1, FOLR2, C1orf54, ALCAM, FPR3, VSIG4, AXL, HLA-DRA, ID3, RGCC, DAB2, SLC40A1, A2M, SLCO2B1

Column: mmc2.xlsx-Human_moKC_DEGs-Unnamed_0
Genes (96): DHRS3, STMN1, LGALS3BP, LYVE1, EGR2, LILRB5, SERPING1, PTMS, FOLR2, FRMD4A, C1QB, LTC4S, SLC40A1, SPATS2L, ALB, GPR34, MS4A7, EPB41L2, NRP1, CCL3, C1QC, APOC1, EBI3, FPR3, FCGR3A, CD59, SELENOP, FILIP1L, RCAN1, MRC1, CD5L, PLTP, AXL, MSR1, C1orf54, DAB2, CD84, SDC3, USP53, RGL1, FCGBP, CLIC2, ARL4C, RGS1, SIGLEC1, KCNMA1, CCL4, EPS8, CLEC10A, C1QA, FMNL2, LIPA, IGSF21, MERTK, FCHO2, MAF, GATM, APOE, PLD3, HLA-DPA1, DST, CXCL12, AP2A2, CPM, FRMD4B, SMPDL3A, LGMN, CD72, C2, PDK4, RNASE1, CD81, CTSL, CD163, MS4A4A, VCAM1, CCL3L1, VSIG4, TMEM37, STAB1, TCF4, ID3, ANKH, TSPAN4, ATP1B1, PKIB, A2M, SLCO2B1, GPNMB, SPRED1, CLEC9A, GFRA2, ABCA1, OLFML2B, VMO1, WWP1

Column: mmc2.xlsx-Human_KC_DEGs-Unnamed_0
Genes (194): C1QC, CAVIN2, LGALS3BP, KCNJ2, RHOBTB3, TSPAN4, NRP1, FRMD4A, CD59, ZNF189, EGR2, P4HA1, TMEM37, SLC9A9, LIPA, RCAN1, CLIC2, SIGLEC11, GATM, ITGAV, SELENOP, MAF, CR1, LTC4S, CD82, WWP1, ACP2, BLVRB, CD72, CCL3, MARCO, PLD3, C2, ANKRD36C, SPATS2L, ARHGEF12, CDH5, EPAS1, PHACTR2, IFI44L, IFT74, MS4A6A, CMKLR1, ADORA3, GPR137B, SLC46A1, SLC40A1, FCHO2, EXT1, FMNL2, BCAM, APOC3, KCNAB1, ITGAD, EPHX1, CXCL12, RND3, CCL4, CREG1, UGCG, ADGRG6, FSCN1, CD63, ME1, ITGB5, STOM, RGL1, SLCO2B1, CTSD, SPRED1, ARRDC3, MMP19, MSR1, CTSF, VCAM1, FPR3, PKIB, ALB, FOLR2, NFIA, CETP, CD5L, ALDH1A1, MT1F, CTSL, SLC16A9, CTSB, SCD, IFI27, CD209, ARL4C, FUCA1, CCL4L2, TCF4, NDST3, ICAM1, PDE4DIP, MMD, GIMAP5, MRC1, PRXL2A, PLTP, PDK4, ITLN1, CD38, SGPP1, IL10, EPS8, KCNMA1, ANKH, ACVRL1, APOC1, ELL2, CCL4L1, IGF1, NR1H3, AP2A2, DST, CD81, SNX24, CD163, FILIP1L, C1orf54, HMOX1, SDC3, IDH1, FCGR3A, ADM, NCEH1, LAG3, IGFBP4, EPB41L2, VMO1, ATP1B1, C1QB, LGMN, SIGLEC1, FEZ1, MS4A4A, TIMD4, PLA2G7, PRNP, SCN1B, PLA2G15, FCGRT, ABCG1, PLPP3, CD84, LYVE1, TNFRSF21, RBP7, C1QA, CCL3L3, DAB2, SASH1, ITGA9, QPRT, GPR34, SIAH2, ETV5, ADAP2, MERTK, FXYD6, DSC2, ABCA1, SLC7A8, DHRS3, SERPING1, GFRA2, EBI3, IFIT3, CCND1, SUCNR1, GCNT1, IFIT2, STMN1, LILRB5, SCARB2, PDGFC, FABP3, IFIT1, VSIG4, MYO9A, GPNMB, PPP1R12B, FRMD4B, RGS1, CCL3L1, SMPDL3A, A2M, AXL, MS4A7, APOE, SELENBP1

Column: mmc5.xlsx-Human_B_cell_DEGs-Unnamed_0
Caption: representative of 2–4 mice. See also Figure S2 and Tables S1, S2, S3, and **S5**  Table S5. Differentially expressed genes (DEGs) and proteins (DEPs) per cell type in mouse lymphoid cell atlas, related to Figures 1, 4, and S5
Genes (106): VPREB3, CLN8, LTB, CD82, CYBB, TFEB, LYL1, BIRC3, CCR7, GNG7, HLA-DPA1, POU2AF1, GAPT, SELL, ITM2C, FGD2, IGLL5, CYB561A3, BLNK, HLA-DQB1, TP53INP1, CD74, HLA-DMA, GPR183, CAPG, NR4A1, SYK, TMEM154, MEF2C, FCRL2, CD19, COBLL1, NCF1, YBX3, CXXC5, ADAM28, LAT2, TNFRSF13B, MARCHF1, POU2F2, ORAI2, TCL1A, STRBP, ATP2B1, CD40, RIC3, JCHAIN, HLA-DMB, TCF4, CD79A, CD83, DAPP1, CD72, BLK, HLA-DRA, BASP1, LY86, HLA-DOB, BANK1, CCDC50, MARCKS, AFF3, HLA-DQA1, SPIB, CD22, BCL11A, PAX5, HLA-DQA2, QRSL1, CALHM6, FCGR2B, CTSH, SWAP70, ARHGAP24, STX7, HLA-DRB5, PLEKHF2, SCIMP, SPINT2, FCRLA, SEL1L3, NIBAN3, MS4A1, LYN, PDLIM1, FCRL1, IFT57, SMIM14, RALGPS2, BTK, CHPT1, IRF8, SCPEP1, TNFRSF13C, MARCKSL1, HLA-DRB1, BTLA, FCRL5, PLPP5, RNASE6, FCER2, CD79B, MTSS1, P2RX5, HLA-DPB1, HVCN1

Column: mmc5.xlsx-Human_CD4_Th_DEGs-Unnamed_0
Genes (8): LTB, CD4, GPR183, RCAN3, SLAMF1, IL7R, DPP4, CD40LG

Column: mmc5.xlsx-Human_GD_DEGs-Unnamed_0
Genes (8): CCL3, XCL2, XCL1, FCGR3A, GCSAM, TIGIT, CRTAM, DTHD1

Column: mmc5.xlsx-Human_Naïve_CM_CD4_DEGs-Unnamed_0
Genes (11): CD40LG, CD4, CCR7, RGCC, LTB, RCAN3, LEF1, MAL, IL7R, SELL, GPR183

Column: mmc5.xlsx-Human_NKT_DEGs-Unnamed_0
Genes (21): GNLY, CEP78, C1orf21, PTPN12, EFHD2, PRSS23, SPON2, CLIC3, FCER1G, ZEB2, GZMB, CX3CR1, FGR, LGALS1, GZMH, FGFBP2, ADGRG1, TYROBP, TTC38, KLRF1, FCGR3A

Column: mmc5.xlsx-Human_pDC_DEGs-Unnamed_0
Genes (216): PTPRS, KDM6B, FCER1A, DNASE1L3, GALNT2, NRP1, PIK3AP1, NEK8, HLA-DRB1, STRBP, AEBP1, NOPCHAP1, RASD1, TPP1, TYROBP, SMC6, PHACTR1, HVCN1, SH3TC1, CLEC4C, SELL, LILRB1, FKBP2, RGS2, SMPD3, NFX1, RUNX2, TRAF4, NIBAN3, SIK1, HLA-DQA2, C12orf75, LILRB4, IRF8, CST3, FUT7, SLC15A4, CMKLR1, LY96, ADA2, SETBP1, HERPUD1, NOTCH4, TAGLN2, RUBCN, SOX4, SUSD1, MYBL2, CYBB, TASL, MARCHF1, DAAM1, SCAMP4, SLC7A5, ARHGAP24, NPC2, HLA-DMA, KLHL6, SPIB, PPP1R14A, TGFBI, GPX1, GZMB, RASGEF1B, LDLRAD4, MEF2A, GPR183, GNAQ, PLP2, RNF130, UNC93B1, DUSP22, CCDC50, DAB2, CYRIA, SERTAD2, HLA-DQB1, UCP2, ITM2C, MGLL, UGCG, CHAF1A, HLA-DPA1, SKAP2, APP, AHI1, FCER1G, RAB11FIP1, H2BC12, ABI2, CXCR3, SELENOS, RNASE6, TSPAN13, PLEK, BLNK, NCF1, MZB1, TAMALIN, CTSB, CSF2RA, SEL1L3, GNG7, CKS2, CORO1C, BCL7A, IL3RA, JAML, PTGDS, JCHAIN, SELPLG, BCL2L11, OAS1, NR4A1, HSP90B1, IRF7, MGST2, ZDHHC17, FTH1, HLA-DRB5, CCDC88A, HDAC9, GSN, ARID3A, GAPT, SLC35E1, SMIM14, ABHD15, MS4A6A, STMN1, PLD4, CD83, P2RY14, RRBP1, ARMH1, CAPG, AIF1, NBPF10, CXXC5, SSR3, CCR2, PMAIP1, PTCRA, TPM2, PFKFB2, MPEG1, CD68, PRKCB, HHEX, CLN8, OPN3, TMT1A, PTPRE, MAP1A, AFF3, SERPINF1, DPYSL2, IRF4, NFKBID, HLA-DPB1, LILRA4, SLC20A1, CLIC3, FGD2, N4BP2, CYB561A3, SNX9, BTK, LRRC26, CUX1, CALHM6, BCL11A, ADAM19, DERL3, ASPH, DUSP5, CD36, RUBCNL, LYN, TNFSF13B, GAS6, CDCA7L, WDFY4, VIPR2, THEMIS2, SCT, CD74, AREG, STX7, HLA-DRA, GRN, AKR1C3, PLAC8, CYSLTR1, SPINT2, TCF4, CHML, HS3ST3B1, DHTKD1, PPP1R14B, CD4, B4GALT1, GPM6B, SNX18, LAMP5, COBLL1, CREB3L2, ANTXR2, ITPR2, SYK, HLA-DMB, TCL1A, MEF2C, HLA-DQA1, PDIA4, RNF144B

Column: mmc5.xlsx-Human_Plasma_cell_DEGs-Unnamed_0
Genes (143): ITGA6, CLPTM1L, TPM4, CHST2, CD79B, MARCKS, ZBP1, CD27, ATF5, SDC1, UAP1, SELENOS, SSPN, JSRP1, BCL2L11, TRIB1, SIK1, ITM2C, RASGRP3, PDIA4, GRN, FTL, DERL3, SIL1, ELL2, XBP1, TMT1A, CDKN1A, ARID3A, RNASE6, PELI1, JCHAIN, YBX3, ANKRD28, RALGPS2, BASP1, JUN, CLMB, IGF1, SEC14L1, INSR, CCDC50, GAB1, TNFRSF13B, HSP90B1, TNFRSF17, NUCB2, TYMP, FNDC3B, BLNK, CXXC5, HLA-DOB, RAB30, AQP3, ORAI2, DAPP1, PIM2, LARP1B, SEC11C, POU2AF1, RHBDD1, FUT8, SEL1L3, MEF2C, GMDS, RELB, CREB3L2, FCRL5, SPINT2, AIM2, GALNT2, HBB, IRF4, SPAG4, TCF4, FCGR2B, TENT5C, EAF2, BHLHE41, CST3, ANKRD37, COBLL1, HLA-DRA, SSR3, QPCT, NCF1, CTSH, RRBP1, SDF2L1, CD40, SLC25A4, NOPCHAP1, GSTP1, UNC93B1, TP53INP1, SSR4, KLHL6, FKBP11, FKBP2, CARMIL1, PLCG2, POU2F2, HERPUD1, QPRT, NPC2, CD38, RHOB, PRDX4, GAS6, TMEM156, ADA2, BTK, GNG7, CD79A, PLPP5, PDK1, TNFRSF13C, LMF1, GCSH, H1-10, CD9, MZB1, LMNA, CCR10, STRBP, ABCB9, WIPI1, PHPT1, SYVN1, HSH2D, RIC3, DUSP5, NEU1, CD59, SPATS2, SLC17A9, CPEB4, HSPA5, LY96, IGLL5, SLC44A1, CD74, LGALS1

Column: mmc5.xlsx-Human_Res_NK_cell_DEGs-Unnamed_0
Genes (53): LPAR6, AREG, SPRY1, TMIGD2, TOX2, RHOBTB3, TLE1, CXXC5, TTC38, FGR, PDLIM1, IFITM3, CD7, EOMES, TIGIT, GFOD1, CLASP1, PLCG2, FASLG, GSN, CAPN12, CCL3, MAPK1, SH2D1B, RCBTB2, TMEM141, CMC1, IL2RB, LAT2, FCGR3A, GSTP1, MCTP2, TYROBP, IRF8, COG2, SPRY2, ZBTB16, PTPN12, NCAM1, TXK, XCL2, CEBPD, SYK, CD38, CD160, XCL1, NCR1, SLFN13, KLRF1, CLIC3, FCER1G, P2RY11, KLRC1

Column: mmc5.xlsx-Human_Treg_DEGs-Unnamed_0
Genes (23): COTL1, CTLA4, TBC1D4, LTB, CD82, SLAMF1, CD4, GPR183, BIRC3, IL2RA, RGCC, ICA1, DUSP4, SNX9, TNFRSF4, ICOS, TNFRSF18, BATF, TNFRSF25, ENTPD1, LGALS3, CD28, SAMSN1

Column: mmc5.xlsx-Human_Circ_NK_cell_DEGs-Unnamed_0
Genes (52): S1PR5, ADGRG1, HAVCR2, HIPK2, EFHD2, FCER1G, HSH2D, MTSS1, LAT2, ZEB2, TBX21, GFOD1, CX3CR1, GNLY, PRSS23, FCGR3A, TMIGD2, AREG, TFDP2, PLAC8, NCR1, C1orf21, SPON2, PXN, FGFBP2, IGFBP7, TXK, CD247, AKR1C3, CXXC5, GZMB, PRF1, CLIC3, LYN, TTC38, RHOBTB3, KLRC1, CHST2, PTPN12, GSAP, CEP78, METRNL, SH2D1B, CCL3, OSBPL5, MCTP2, TYROBP, ITGAM, C1orf162, FGR, KLRF1, CTBP2

Column: mmc5.xlsx-Human_Circ_TEM_DEGs-Unnamed_0
Genes (23): TMIGD2, IL7R, PRR5, IL18RAP, KLRB1, TNFAIP3, RCAN3, LST1, JAML, DPP4, CD40LG, LTB, AQP3, RUNX2, PHACTR2, JUN, CXCR6, SLAMF1, CEBPD, NCR3, SLC4A10, CCR6, IL18R1

Column: mmc5.xlsx-Human_CTL_DEGs-Unnamed_0
Genes (12): FCGR3A, CX3CR1, FGFBP2, GNLY, LGALS1, GZMB, ADGRG1, ZEB2, ITGB1, C1orf21, GZMH, KLF2

Column: mmc9.xlsx-Macaque_KC_DEGs-Unnamed_0
Caption: (bottom). See also Figures S6 and S7 and Tables S1, S2,S3, S5, S6,S8, and **S9**  Table S9. Differentially expressed genes (DEGs) and proteins (DEPs) per cell type in liver cell atlases from macaque, pig, hamster, chicken, and zebrafish, related to Figures 4 and S7
Genes (136): FRMD4B, CSF1R, KCNMA1, ICA1, UBASH3B, DOCK11, ABR, RUNX1, GAB2, HACD1, IKZF1, SKAP2, CTSC, SLA, SLCO2B1, TBC1D9, LCP2, CPM, TRIM38, MARCO, CTSB, PSTPIP2, CERK, STK17B, CD44, FYB1, CPQ, TNFRSF21, CTTNBP2, ASAH1, RNASET2, APH1B, CD163, PREX1, DOCK10, PFKFB3, AOAH, PSAP, EPB41L2, ARHGAP25, FGD2, PLCL1, CHST11, PIK3CD, WDFY4, IFNGR1, MARCHF1, PHACTR1, FMNL2, CAMK1D, SLC7A8, SLC8A1, SLC9A9, MYO9A, ANK3, KIAA0513, SIGLEC1, SH3PXD2B, CELF2, NCF1, LRRC27, STK10, KIF16B, TBC1D8, SNX24, TRPS1, GRK3, ABCC5, CFD, MERTK, C1QA, TNFRSF1B, GLUL, TBXAS1, FRMD4A, FLVCR2, PDE4B, HCK, IQSEC1, CD5L, NAIP, DAB2, CDH23, DMXL2, DOCK8, GNG2, CPVL, TSHZ2, ME2, SDC3, FMN1, SLC7A7, MYOF, ENTPD1, ARRB1, PIK3AP1, ZEB2, CD163L1, AXL, PFKFB4, RNF149, PECAM1, VAV3, CCSER1, EPB41L3, TSPAN14, TFEC, TMTC1, CYBA, ANO2, PTPRC, ITGA9, ARHGAP4, SRGAP2, GPR137B, FLI1, IL18, NEDD9, TCF4, ARHGAP15, RCSD1, VWF, NR1H3, TGFBR1, MRC1, MSR1, PLXNC1, SASH1, RGL1, DOCK2, CMKLR1, FNBP1, LYN, CD209, AIM2, TRIM22

Column: mmc9.xlsx-Pig_KC_DEGs-Unnamed_0
Genes (211): SCARB2, ZBTB20, MSR1, ACP5, GNG11, SCPEP1, ADGRG6, KLF2, LY86, FOS, TYROBP, SLC46A3, ID3, TLR4, CD74, IFIT5, CDH5, ALOX5AP, CD14, HMOX1, CALML4, ALB, GRN, CSF2RB, IFIT1, SELENOP, CD163, TNFRSF1B, SULT1C4, STXBP1, CD302, IFIT2, BATF3, C1QA, SIGLEC1, PDIA6, CTSH, CREG1, NAGK, GMPR, ZEB2, SGPP1, CTSZ, CXCL10, TMEM150C, ARL4C, SLC40A1, EPB41L2, TPM2, STX11, SLC16A7, PTGS1, CST3, APLP2, DNASE2, MT2A, C1QB, BST2, ADORA3, EGFL7, CCL14, LAPTM4A, PDCD1LG2, FRMD4B, IL13RA1, LGMN, RRBP1, IL6R, TPP1, BAMBI, GPCPD1, HLA-DRA, FNDC3B, MX2, TGFBR3, ASAH1, BLVRB, CTSB, MAF, SMPDL3A, PID1, HPGD, CALHM6, PRCP, APP, AIF1, PRXL2A, HNMT, TP53INP1, APOC3, TXNIP, KLF3, TIMD4, ATP6V0C, ADM, ICAM1, PLXDC2, TNFAIP3, NPL, NFKBIZ, OAS2, IQGAP2, PDE4B, IFNGR2, ATP1B1, C1QC, SLC11A1, S100A11, PDIA4, CRYBG3, ETS2, CD83, SPI1, LIPA, ANXA1, STOM, NUPR1, SLC8A1, CEBPB, LHFPL2, CAT, TENT5A, CTSS, CTTNBP2NL, ZFAND1, IFI6, ABCC5, CD68, SDC2, ADGRE1, VSIG4, CORO1B, FCGRT, VCAM1, GNS, CCND1, SDC3, PYCARD, GM2A, PLXND1, FTL, ITM2B, MRC1, OTULINL, CLEC3B, NR3C1, CD207, ITGAV, PSAP, MT1A, C5AR1, SASH1, GPNMB, SELL, TNFSF10, SH3BP5, CD300C, C4BPA, C1R, DDIT4, CLEC4F, TIMP2, RESF1, IFITM3, NFKBIA, PHACTR1, NRIP1, NRP2, TCF4, TNFRSF21, ATP2B1, GPR31, CMYA5, PLVAP, SPON2, OSBPL1A, CSF1R, RAMP2, STAP1, MARCKS, ARHGEF12, PRDX2, CADM1, WSB1, TCN2, CCL21, EPB41L3, IL6ST, EXT1, CFP, TMEM26, FOLR1, OGFRL1, RGS2, AKAP5, IFI30, CTSD, LAMP2, TSPAN13, SERPING1, GPX1, DUSP1, CYBB, ETV5, ARAP3, CD4, CFD, IL18, PTPRJ, CNN3, PLIN2

Column: mmc9.xlsx-Chicken_KC_DEGs-Unnamed_0
Genes (70): ACSBG2, CDK5RAP1, NRIP1, LY86, C1QA, LY6E, VSIG4, PRPS2, ADH1C, NME4, HSPB9, CSRP2, GADD45G, ABCC5, NAP1L1, HTRA1, IFIT5, ZP1, CTSD, VMP1, HMOX1, TMSB15B, RAPGEF2, PPIA, HERPUD1, CTSB, SLC23A2, ACP5, TGM2, SLC40A1, ADGRG6, INF2, LMO2, ALB, ANXA6, TUBB6, TIMD4, PLAU, LCP1, LIPA, ARRDC2, FABP1, CDH5, IRF1, C1QB, IL1B, BAAT, SNX22, ATIC, HSPA2, UBB, PPDPF, ITGAV, GM2A, PDK4, LIMS1, USP36, OAF, FOXG1, LGMN, TIMP3, FOXN4, TIMP2, TNFAIP2, SNX5, HPGD, C1QC, RHOB, DLL1, PTGS2

Column: mmc9.xlsx-Conserved_Unique_KC_DEGs-Genes
Genes (145): CCL21, KCNJ10, CR1, LY6E, P2RY13, ITGAD, CD74, SDC3, CTSS, PDK4, TMEM26, SCPEP1, TXN, SUCNR1, PLTP, GBP2, CTSD, PLVAP, FMNL2, SIGLEC10, MAFB, ETV5, CETP, SLC40A1, BCAM, AXL, SCARB2, HTRA1, MRC1, KCNAB1, MSR1, HERPUD1, CTTNBP2NL, NR1H3, SLC7A8, ATP2B4, PRXL2A, ARRDC2, ST3GAL5, GRN, C3AR1, CD5L, HSD17B14, EPB41L3, FOLR1, STXBP1, INF2, CMYA5, ABCC5, ADORA3, PLAU, RND3, ZP1, SDC2, VCAM1, CREG1, MERTK, PLXDC2, TIMD4, FCGR3A, CSTB, DNASE1L3, CD163L1, PID1, LILRA5, PSAP, FOLR2, LILRB5, SIGLEC1, ACP5, C1QB, GPX3, TGM2, RGL1, CCND1, SPIC, RHOB, FPR1, TMSB15B, TIMP2, CDH5, FTH1, PTGS2, IFI30, LYVE1, BAAT, PTGS1, NRIP1, SLC23A2, DLL1, CFP, CD68, C1QA, LIMS1, TMEM37, LGALS1, LIPA, ACTN1, LGALS3BP, GFRA2, ADGRG6, HMOX1, MPEG1, CDK5RAP1, C4BPA, SASH1, LY86, PILRA, LGMN, C2, CXCL12, SNX22, CMKLR1, CSF1R, SLC1A3, GPR31, C1QC, SLC43A3, TNFAIP2, SIGLEC9, RBM47, FOXN4, MRC2, ADGRE1, SLC7A7, SPON2, ASAH1, SLC3A2, USP36, FABP3, TCN2, ABCA1, SLC29A1, MARCO, RAPGEF2, C1R, SLC16A9, SLC8A1, CD163, HAVCR1, NDST3, TNFRSF21, TMEM150C, ITLN1, VSIG4

Column: mmc9.xlsx-Macaque_B_cell_DEGs-Unnamed_0
Genes (72): ZEB2, MEF2C, TBC1D10C, BCL11A, SEL1L3, RAP1GAP2, JAZF1, PRKCB, CAMK1D, SLC9A9, XYLT1, SWAP70, CYFIP2, FLI1, TCF4, WDFY4, CHST11, SYK, DOCK2, DOCK10, CD38, STK17B, ARHGAP24, POU2F2, DOCK11, TBC1D9, SH3KBP1, AFF3, FNBP1, GRB2, ARHGAP15, IQSEC1, TNFAIP8, MS4A1, DOCK8, FCRL1, AKT3, PLXNC1, ITPR1, VAV3, RIPOR2, BANK1, IKZF1, RCSD1, MARCHF1, ETS1, LRRK1, IFI16, TBC1D1, FCRL5, PIK3AP1, SP140, PREX1, LRRK2, ST8SIA4, LDB2, IKZF3, GRK3, HDAC9, CIITA, EBF1, ITGA4, CARD11, RUNX1, CELF2, KCNQ5, PTPRC, DENND2A, LYN, PAX5, PDE7A, ATP2A3

Column: mmc9.xlsx-Pig_B_cell_DEGs-Unnamed_0
Genes (132): HLA-DOB, MAP3K1, MYO1G, JCHAIN, RAP2B, FOS, S1PR1, TCF3, RYBP, RASGRP2, SCIMP, MT-ND2, SQLE, MAP4K4, SLC46A3, CD79B, AHI1, MS4A1, AHNAK, EML4, KLF3, BLNK, FLNA, RPLP0, TIPARP, MARCKS, SMC6, CD302, TSC22D3, ZBTB32, MAN1A1, PTPN1, ANGPTL1, RALGPS2, ITGAM, TAGAP, CYBB, CD19, ZFP36, GYPC, THY1, KLF2, MNDA, CDCA7L, ID3, PLD4, VIM, IFITM3, DERL3, EBF1, PRDX2, RPS15, TSPO, BCL2A1, ZNF318, ANGPTL4, RPS2, RPS12, RPS23, REV3L, IFI30, C12orf75, BHLHE41, LY86, LTB, GPR183, PDE4B, GAREM1, SPTBN1, ITGB7, RASA3, SPOCK2, GPX1, EAF2, BCL11A, PLEKHF2, CTSZ, SELL, CTSH, TP53I11, SYK, DUT, PAX5, EMP3, GPR174, CLIC4, PLAC8, MZB1, PDIA6, SIT1, KIAA0040, HVCN1, DNASE2, CCDC82, CD69, MT-ND6, HLA-DRA, KBTBD8, DUSP1, FCMR, MEF2C, GLIPR2, CXCR4, FCRL3, PECAM1, POU2AF1, RPS18, VCL, MT-CYB, IFNGR2, TCF4, TMSB10, LBH, CXCR5, ZEB2, RETREG1, ADD3, ZNF70, YBX3, SH3BP5, TBC1D10C, ABLIM1, CD74, SPI1, CAPG, NSRP1, LAMP3, CFD, FAM43A, NCOA7, STK38, TUBB2B

Column: mmc9.xlsx-Macaque_Cholangiocyte_DEGs-Unnamed_0
Genes (73): NLGN1, PDE7A, WWTR1, TSHZ2, FRAS1, MLLT3, NDRG1, KCNH8, CTNND2, MPP7, ZNF608, LAMA1, DCDC2, MALT1, SLCO3A1, TRABD2B, MAGI2, SCTR, RBMS3, HNF1B, ABCC3, FGFR3, ADGRL3, PTPN13, SLC35F3, LAMA3, SIGIRR, ABI2, FRMD4A, AFF3, SLC28A3, EEPD1, BICC1, NPNT, C12orf75, GRHL2, SEMA6A, PKHD1, EPB41L1, NXN, SH3RF3, CDK14, AGBL4, VEPH1, SLC13A1, FAM171A1, LGALS4, RUNX1, WNK2, RCAN2, SYNDIG1, NFIB, MYO3A, FLNB, NTN4, ANXA4, GALNT18, FGFR2, MAML2, NEBL, SYNE2, STXBP6, EPB41L4A, TNFAIP8, PHYHIPL, ANK3, RTN1, CDH6, PKD2, LAMC1, CTTNBP2, DSCAM, PDGFD

Column: mmc9.xlsx-Pig_Cholangiocyte_DEGs-Unnamed_0
Genes (321): COL4A2, PTPRB, PLS1, CTSV, LRATD2, AHNAK, IGFBP2, IFITM3, ATP8B1, SEMA6A, MMP7, CLEC14A, NRIP1, FNBP1L, YES1, ASS1, NECTIN3, SPP1, CEBPZOS, ERRFI1, AFM, KRT18, PHGDH, COX7A1, BICC1, NPDC1, KNG1, TJP1, TNFRSF6B, TFPI2, IL1R1, PIGR, LIMA1, TXNIP, TSC22D1, SLC40A1, TIMP1, CAV2, TM4SF1, CD9, ANXA13, OCIAD2, IQGAP2, ARL4A, CALML4, RRBP1, ADD3, CD93, C5, MARCKS, KRT14, DUT, SVIL, KIFAP3, BLVRB, DPY19L1, BCAM, CRYAB, EHD2, MT2A, CAVIN1, PRDX2, RARRES2, TSPAN5, SLC39A8, CDH1, CD302, PPFIBP1, ID3, CFTR, CLSTN1, ECHDC2, KLF3, LECT2, ID4, CALCRL, NR2F2, FOS, IL13RA1, ALB, APP, LDOC1, EPCAM, GAMT, GRN, IL33, TST, CHPT1, UACA, B4GALT5, PROC, CFD, GATM, NFIB, C3, BTG2, EGFL7, PDZK1, S100A1, VCL, AMOTL2, CLU, SLC16A7, CCND1, VTN, RBP4, KIDINS220, DNAJB4, LGALS1, SYNE2, GUCY1A1, APOH, AGRN, BMPR2, PDGFD, CYB5A, KRT7, SOD1, ENPP1, APLP2, DST, PGRMC1, PRSS23, CRYBG1, TCEA2, SDC2, CRIP2, SLC4A4, CA2, SORBS2, TCIM, FNDC3B, TEK, WFDC2, ST3GAL1, MAPT, TSPAN7, SH3BGRL2, CAT, FILIP1L, GNS, CTSH, IFT46, ARRDC4, ANKRD28, ALDH1A1, HLA-DRA, SH3BP5, SASH1, SEPTIN10, TCN2, NHERF2, SERPINA1, IGFBP7, FOLR1, SOX4, EPHX1, EPHB4, IGFBP5, PRCP, LXN, TIMP2, MMD, NR5A2, SOX18, DPYS, YBX3, MAP4K4, CDC42EP1, CCL28, ARHGAP5, CLDN1, CAVIN2, DAAM1, MTARC2, DDIT4, OSBPL1A, EFNA1, FLNB, FLRT2, TNFRSF21, PDLIM1, NHSL1, GNG11, BAZ2B, HES1, ARNT, DUSP1, LGMN, EMP2, PROS1, KCNQ1, MBNL3, PHACTR2, SDC4, STMN1, CNN3, ARID5B, FBLN2, SRPX, AMBP, GSN, FRMD1, IFIT5, LMCD1, TSPO, S100A11, RBPMS, ALCAM, APOA1, ZKSCAN1, PALMD, ZBTB20, AOPEP, JAG1, LAPTM4A, CRIM1, MEF2C, ANXA4, FTL, HEG1, STOM, LIFR, CXCL12, ATP1B1, ONECUT1, GADD45A, PAM, SFT2D2, ELK3, CADM1, MGST2, SPTBN1, FGG, DCDC2, MYO6, SOX9, YAP1, PLPP1, PARD6B, LUZP1, SERPINH1, C12orf75, EPB41L4A, BMX, DSTN, CTTN, TSPAN13, MT-ND2, ST6GALNAC2, IPO11, CPD, GC, SFRP5, PPFIA3, CD151, MPZL1, KIAA1217, SERPING1, TCF4, FRMD4B, ASGR2, QSOX1, ARHGAP29, TF, LAMC1, PECAM1, SELENOM, TIMP3, TPM1, LTC4S, SERPINA6, SLC46A3, CALD1, MDK, IL6ST, CDC42EP3, CAV1, BAG3, ALDOB, SELENOP, DIPK1B, BEX1, LIMCH1, PGC, MSI2, MT-CYB, CLDN3, SGK1, AHSG, PLXNB2, KRT8, ONECUT2, NECTIN2, BEX3, NFKBIA, CLIC4, ITGA5, S100A6, COBLL1, TM4SF4, ISYNA1, PRXL2A, PDIA6, CEP290, LAMP2, LMNA, CDC42EP5, PDE7B, ANKRD46, PLG, ARHGEF12, ELOVL7, NCKAP1, PERP, CCN2, IFNGR2, FERMT2, ID1, HYAL2, RAMP2

Column: mmc9.xlsx-Chicken_Cholangiocyte_DEGs-Unnamed_0
Genes (252): RASL11A, WFDC2, SYNM, PLAT, OSBPL5, FNBP1L, SERPINH1, PBXIP1, AGRN, CD99, LMO7, HOXB5, FAU, GPC1, DKK3, RPL31, AFDN, ALCAM, FAAH, C1S, RPS8, RPL11, RACK1, IGFBP4, PLPP3, DISP1, HLF, GATA5, FGF9, MT-ND2, ANXA2, TGFB3, PPIA, RPS11, SPARC, ANGPTL2, HSPB1, NANOS1, SCD5, MT-ND6, NPR3, YWHAH, AQP1, PODXL, TMBIM1, STON1, ACKR3, CDC42EP3, CRIM1, MFGE8, CAB39L, ADGRL2, SLC15A1, ARHGEF12, SOD3, RPLP1, RPS17, NFIB, RUNX1T1, ALDH1A3, KRT15, PNMT, PEBP4, KRT7, FKBP11, FERMT2, SLC34A2, WLS, AK3, FAM177A1, RPL15, EMP1, KRT5, EGR1, SLC16A1, RPL12, JUP, CCN1, FGFR2, AQP5, PLEKHA3, RPS27, GJA1, HPGDS, GATA6, DEPTOR, LAMB2, DAB2, CNN3, HOXA5, RPS3A, RPS15A, ITGA11, BCL2L1, NR3C2, RPL8, CD9, CLDN1, IGFBP5, S100A11, CP, MOB2, ALDH1A1, COL4A1, RPL23A, RPL32, EHD3, CLDN2, CYTL1, CDC42BPA, LRRFIP1, JUN, CAVIN1, ANXA1, PALMD, EGFR, USP12, F5, IGFBP7, GCC2, CSTB, NR0B1, RPS19, MCRIP2, SDC2, SOCS3, TPT1, FGFR1, LAMA5, KRT18, PPP1R9B, APOA1, RPL24, DSP, MT3, FGFRL1, RPL37A, NR2F2, TIPE3, RPS24, LRIG3, GABRG3, TM4SF4, IFI6, RPL34, RPL29, S100A4, DST, RPS14, THY1, RPL13, GAS6, MYL9, GSN, CCDC80, CLIC3, TGM4, GADD45A, RPL21, TCEA3, UBC, CDC42BPB, SYNE2, ATOH8, RARRES1, ANXA7, HSPB9, CALD1, DHCR7, JAM3, PPL, SDC4, TGM2, S100A10, RPL23, TNFSF10, SPTBN1, CCN2, RPL27A, LMCD1, NHERF2, EHD2, RARRES2, ATF3, CGNL1, MGLL, VIM, PGRMC1, MYH10, LRRN4, NIBAN1, NHSL3, ADH1C, KRT14, ITGA3, TNFAIP1, PTN, PDLIM5, FAM89A, HS3ST1, RPL26L1, DCN, EFEMP1, SPTAN1, WNT5A, RPLP2, MCAM, F3, RPS28, MALL, ZMIZ1, IFI27L1, HMGN1, PDGFD, PEBP1, RPS16, PMP22, ZFPM1, PGF, KIF21A, PDGFA, IL13RA2, CHAC1, SEPTIN5, SELENBP1, ENAH, COL3A1, EMB, COBLL1, AKR1D1, MMP2, RSPO1, S100A6, PPIC, RPL19, LY6E, AK5, KRT19, DMD, LMO4, ARHGEF9, NBL1, TGFB2, RBP5, NFIA, CRIP1, TFPI2, RPS15, BSG, CDON, MDK, ID4

Column: mmc9.xlsx-Macaque_Endothelial_DEGs-Unnamed_0
Genes (152): IFI16, FRMD4A, FCHSD2, FLI1, DAB2, SH2D3C, HIF1A, NTN4, FILIP1, FYN, CHST11, SPARCL1, PTPRB, SEC14L1, MRC1, KDR, TIMP3, RASIP1, TOX2, MDGA2, BTNL9, NOSTRIN, STOX2, PCDH7, MEF2C, CHN1, TFPI, USHBP1, TSPAN7, ARHGAP31, EXOC3L1, AUTS2, ZFPM2, DCLK2, ZNF462, NBEA, OIT3, ERG, STAB2, ADGRF5, GATA4, ADGRB3, OSGIN2, RASAL2, LIFR, ERBB4, CPNE8, CEMIP2, RELN, SEMA6A, PLSCR4, HS3ST3A1, HDAC9, CTSL, TMTC1, CHSY3, ZEB2, AP1B1, AFAP1L1, ZBTB46, TCF4, PREX2, GALNT18, BMP6, SASH1, HECW2, ENG, ARAP3, CD36, CYYR1, RBMS2, EMCN, FGD5, ARHGEF3, XXYLT1, APBB2, CETP, FCN3, PECAM1, NUAK1, PCDH9, PDE2A, C1QTNF1, PDZD2, FLT1, PDE7B, SHANK3, AKAP12, MCTP1, SLCO3A1, SH3RF3, F8, BMPER, CLEC4G, RBMS3, PARP14, NPL, RUNX1T1, SLC9A9, TSHZ2, FMNL2, AKT3, ICA1, PGM5, CCDC85A, NRP2, NPDC1, DNASE1L3, SFMBT2, LDB2, NHSL2, EDA, SRGAP1, ADGRL4, ACSBG1, PDE10A, ETS1, MECOM, IL18, ITGA9, TGFBR3, VCAN, FAM171A1, MAML2, SMAD6, CD2AP, PPP1R9A, SHROOM4, NPY1R, LRRC27, P3H2, STAB1, KALRN, ST6GALNAC3, FRMD3, EGFL7, RAMP3, NAV1, MYRIP, LRP1B, DYSF, PLEKHG1, IGF1R, ANO4, NUCB2, EPB41L2, CADPS, SCN9A, TEK, RGS7BP, ENTPD1, RIPOR2

Column: mmc9.xlsx-Pig_Endothelial_DEGs-Unnamed_0
Genes (326): MAN1C1, MAP4K4, CMYA5, NPR1, AKAP12, DNASE1L3, GYPC, TSPAN4, LIMA1, MEF2C, STAP1, TEK, CCN2, TGFBR2, PECAM1, LDB2, TOR1AIP2, KIDINS220, LIMS2, FOLR1, PHACTR2, NR5A2, FNBP1L, IPO11, NOS3, IFIT5, ST8SIA5, HYAL2, CDKL1, PLPP1, GATA4, GNA14, F8, DIPK1B, MASP2, RAMP2, FNDC3B, SLC16A7, KLF2, CORO1B, ALKAL2, DUSP7, P2RX7, TGFBR3, YBX3, SMTN, CNN3, PLEKHO1, ZBTB20, LTC4S, SEMA6A, STOM, FZD4, C1R, ARHGAP29, CAVIN2, HGF, THY1, IL33, STX2, CYB5A, WSCD1, SOD3, GNG11, NFIB, GRN, AOPEP, CD302, LXN, GPRC5B, BMPER, LMCD1, CASKIN2, ITGA1, BMPR2, KDR, ARL4A, CRIM1, PIK3IP1, CLEC4G, SBSPON, ELK3, LONRF3, LGMN, RBMS2, HEG1, PAM, CLDND1, SGK1, TINAGL1, EGFL7, RARRES2, NBL1, MYL9, CX3CR1, PDIA4, ARHGAP5, GRB14, PSAP, TMEM132C, IL13RA2, LTBP1, IGF1R, RRBP1, BMP2, ACKR5, SEPTIN10, TGM2, RND3, S1PR1, PRSS23, CTTN, CYP7B1, PDLIM1, SYT2, CD200, TCN2, BMP1, CDC42BPB, CTTNBP2NL, ST3GAL5, CXCL14, FSTL1, ADGRL4, EFNA1, CFD, NDN, SH3BP5, IGFBP4, CRYBG3, SOX18, LUZP1, TIMP3, CCL14, OIT3, KLF3, ITM2B, MRC1, CALHM6, LRP11, CPEB4, GRAMD2B, BAMBI, JAM3, NR2F1, MFRP, IFI6, KCNE3, PLXND1, RBMS3, SPTBN1, ZBTB41, OSBPL1A, CLEC3B, CD93, NICOL1, CLEC14A, ERG, COL4A2, PALM2AKAP2, ICAM1, MPZL1, CSF1, EMID1, FCGRT, PDE7B, ARL4D, TJP1, RUNX1T1, ETS2, NCKAP1, ITM2A, SCARB2, ATP1B1, TP53I11, RSAD2, CALD1, FLT1, GASK1B, PDIA6, ENG, UGT8, SASH1, IFITM3, FCN2, LAMP2, MDK, ENPP6, IL6ST, PCDH12, NOTCH1, GJA4, WNT2, PRICKLE1, MAPK12, NPL, IGF1, APLP2, PDE2A, CXCL10, EPHB4, TMEM88, PGRMC1, SELENOM, NRIP1, KANK3, ST3GAL1, ANGPTL4, TSPAN11, ASAH1, LAPTM4A, ISG15, STXBP1, CYP26B1, SELENOP, NOSTRIN, LIFR, C1QTNF1, EPB41L2, HOXA5, AFAP1L1, TM4SF1, ESAM, EXT1, MAF, MAN1A1, IL1R1, ATP6V0A1, GJA1, FAM111A, CTSD, NRP1, PRXL2A, FERMT2, NRP2, ARAP3, APP, NHERF2, PTPRB, DLC1, FAM167B, TCF4, SERPINH1, PMP22, MARCKS, EHD3, MYCT1, ALB, PPFIBP1, SCARF1, GNS, ADM, TSC22D1, ARNT, MS4A7, CCND1, NR2F2, CTSV, S100A13, RASGRP3, SERPING1, LIPA, DCBLD1, SHE, IL13RA1, RAPGEF5, TXNIP, FTL, CALCRL, ADD3, TIE1, VMO1, CTSB, F2R, ST6GALNAC2, CEMIP2, FLNB, SSPN, EVA1B, SLC39A8, TSPAN7, BST2, TPP1, SPARC, ID3, CALML4, MT2A, PRCP, DAB2, CDH5, OSMR, LATS2, WSB1, ZNF503, ARHGEF12, PROS1, UGCG, TP53INP1, CAT, TNFRSF21, NFKBIA, SULT1C4, MX2, LYVE1, NELL2, OAS2, ITGA5, PLEKHF2, SHC1, EHBP1, IQGAP2, TIMP2, PTPRM, STAB1, RASSF6, RHOJ, PLS3, ECM1, SMOC1, SLC40A1, CLIC4, ADAM23, LHFPL2, EMILIN1, APBB2, RDH11

Column: mmc9.xlsx-Chicken_Endothelial_DEGs-Unnamed_0
Genes (171): KANK3, STOM, EHD3, MRAS, UGP2, STEAP4, F10, OIT3, INSIG1, COLEC12, KLHL4, SYNE2, BMP4, VWF, AHR, TNFSF10, RARRES2, SMAD6, DNASE1L1, TSC22D1, NR2F2, SH3BGRL, CSF1, APLP2, SNAP23, NRP1, AP3S2, ENGASE, REEP1, CARHSP1, PNRC1, ID1, ELK3, GAS6, COBL, SPARC, RELN, LGMN, PMP22, MT-ND6, LY6E, ECE1, ADGRL2, NHERF2, COL4A1, INPP5A, FERMT2, PACSIN2, STAB2, FGFRL1, TPPP, GATA4, DKK3, PODXL, UACA, SERPINH1, LDB2, B4GALT6, PHLDB2, SPTAN1, JCAD, ARHGEF12, PLSCR1, GJA4, MACF1, NOTCH1, PDLIM1, PPFIBP1, TGM2, PHACTR2, CFD, TPM1, IL31RA, RAB11B, DAB2, LYVE1, IGFBP7, MYLK, GCC2, MYH10, CAVIN1, MGLL, TMEM204, ANPEP, SEPTIN10, PCDHGC3, CDH5, LMO2, CCN2, CDC42BPB, TM4SF18, ALPL, TNS1, RAMP2, IL13RA2, EDNRB, SPDL1, SHE, SLC16A1, BSG, NFKBIZ, LIFR, HOXA4, MRC1, HPGD, WWP1, AQP1, KDR, MARCKSL1, F8, STAB1, DST, PALD1, RSRP1, FZD4, AQP3, FRZB, CD200, STK17A, SH3TC1, RALGAPA1, RGS3, SLCO2A1, CALD1, ACKR4, CEMIP, ALB, FNBP1L, HOXA5, SLC35A1, ENG, ADH1C, IL6ST, FLT4, NINJ1, FABP5, GPC4, UGT8, PLEK, PLPP3, BMPER, TIMP3, CA2, CPN2, EGFL7, CLTA, CNN3, CACNA2D1, SDC4, DAAM1, RAMP3, CRIM1, TEK, ETS1, SEC14L1, SOX18, ADD3, SPTBN1, PTPRB, MSMO1, PGRMC1, MCAM, CTTNBP2NL, SORBS2, SH3GL1, SNX5, RARRES1, COL13A1, GRTP1, SRGAP1, RBP5
